Paper: PMC7641865
Source: Rummagene, which extracts columns of genes from supplementary tables. Genes are given as human symbols even where the study used another organism, and not in the table's order.

Column: 13287_2020_1993_MOESM1_ESM.docx-0-Name
Caption: using 2−∆∆CT formula, and β-actin as internal control. Primers attached in the Additional file **1**  Additional file 1. Sequences used for RT-qPCR
Genes (6): CAT, GCLC, HMOX1, IL6, NQO1, SPP1
